Paper: PMC11609626
Gene lists read by software from the paper's tables and supplementary files (Rummagene). Names were converted to human gene symbols, whatever the organism studied; row order is not kept.

Column: cd-24-0231_supplementary_figures_s1-s17_suppsf1.pdf-13-Unnamed_1; cd-24-0231_supplementary_figures_s1-s17_suppsf1.pdf-14-Unnamed_1
Genes (42): EPHA6, ERBB2, FGFR4, EIF2AK2, EIF2AK3, MAPK7, DAPK2, CSK, MAPK3, EPHA8, EGFR, DMPK, DYRK1A, PRKDC, EPHB3, EPHA2, FGFR1, DYRK4, EPHA1, PTK2, EPHA3, FGFR3, DAPK3, EPHB4, EPHB2, DAPK1, FER, EPHA7, ERBB4, MAPK15, DYRK1B, DYRK3, EPHA5, DDR2, EPHA4, FES, EEF2K, EPHB1, MAPK1, FGFR2, DYRK2, DCLK2

Column: cd-24-0231_supplementary_figures_s1-s17_suppsf1.pdf-13-Unnamed_2; cd-24-0231_supplementary_figures_s1-s17_suppsf1.pdf-14-Unnamed_2
Genes (37): FYN, IRAK1, INSRR, GRK6, LRRK2, MAPK9, KIT, MAPK10, HCK, INSR, GRK2, HIPK2, FLT3, GRK4, GRK3, FRK, ITK, MAP3K1, JAK2, JAK3, LTK, HIPK1, GRK5, IRAK4, LCK, EIF2AK1, GRK7, LYN, HIPK3, JAK1, HASPIN, HIPK4, IGF1R, MAPK8, FGR, LIMK2, LIMK1

Column: cd-24-0231_supplementary_figures_s1-s17_suppsf1.pdf-13-Unnamed_3; cd-24-0231_supplementary_figures_s1-s17_suppsf1.pdf-14-Unnamed_3
Genes (40): MAPKAPK3, MAP3K10, MAP2K4, MYLK2, MARK4, MAPKAPK2, MAP3K3, MATK, MARK3, MAP3K11, MAP3K2, MERTK, MELK, MAP2K7, MAP4K4, MAP3K9, MST1, MAP3K21, MARK2, MAPKAPK5, MUSK, MAP2K1, MYLK3, MTOR, MARK1, STK24, MYLK, MAP4K2, MINK1, MKNK2, NEK11, MET, MASTL, MAP2K5, NEK1, MAP2K2, STK26, STK3, MAP4K5, MKNK1

Column: cd-24-0231_supplementary_figures_s1-s17_suppsf1.pdf-13-Unnamed_4; cd-24-0231_supplementary_figures_s1-s17_suppsf1.pdf-14-Unnamed_4
Genes (25): NEK9, PIM1, NEK2, PRKCG, PIM3, NEK7, PAK6, NEK6, NEK4, PAK3, PHKG2, PASK, PIM2, PKMYT1, MAPK13, PHKG1, PBK, NLK, PAK2, PDK1, NEK3, PRKCA, PAK4, PAK1, PAK5

Column: cd-24-0231_supplementary_figures_s1-s17_suppsf1.pdf-13-Unnamed_5; cd-24-0231_supplementary_figures_s1-s17_suppsf1.pdf-14-Unnamed_5
Genes (39): PRKG2, SRC, NUAK2, ROS1, RIPK4, MST1R, ROCK2, RPS6KB2, SGK1, PTK2B, RPS6KA5, PLK3, SRPK1, PRKG1, PKN2, RPS6KB1, PRKX, SLK, RPS6KA4, RPS6KA3, RET, RPS6KA6, PLK2, SRMS, SRPK2, SIK2, RPS6KA1, PLK1, PRKD2, SIK1, SGK2, PLK4, SIK3, PKN3, RPS6KA2, DSTYK, SGK3, RIPK2, ROCK1

Column: cd-24-0231_supplementary_figures_s1-s17_suppsf1.pdf-13-Unnamed_6; cd-24-0231_supplementary_figures_s1-s17_suppsf1.pdf-14-Unnamed_6
Genes (40): TEC, VRK2, FLT4, WNK3, WEE1, MAP3K20, STK33, KDR, TBK1, TSSK2, TGFBR2, NTRK3, TAOK2, TAOK3, FLT1, STK25, TNK1, SYK, TLK1, TTBK2, NTRK2, TGFBR1, TTK, TXK, STK16, TTBK1, WNK2, TYRO3, SRPK3, TLK2, WNK1, NTRK1, STK17A, STK39, VRK1, TYK2, TEK, ULK2, TSSK1B, ZAP70
